Paper: PMC7759466 (part 2 of 3)
Gene lists read by software from the paper's tables and supplementary files (Rummagene). Names were converted to human gene symbols, whatever the organism studied; row order is not kept.

Column: 41586_2020_2859_MOESM3_ESM.xlsx-Supp_T18-Unnamed_15
Genes (1288): UBQLNL, EOGT, LONRF1, MAP3K6, SPATA7, TP53TG5, SEC61B, ZNF768, STPG4, PEX13, FAM151A, C6orf163, SERGEF, UBXN2A, KHK, NT5C1B-RDH14, ZFP2, RNASE9, MYO19, C1orf198, GSTA5, PRICKLE1, PKD2, SLC4A5, CD300LG, OR6A2, ZNF773, PPP1R12B, PDE4DIP, PTCH2, TARS3, OR1L8, REXO4, CISD2, CFAP276, SEC31B, JPH3, SP9, PCDHA6, PIWIL4, ARHGAP42, ALKBH4, PCDHB16, RALGDS, SLC38A12, PAM, SFRP5, PDE6B, TRMT61B, PNLIPRP1, FXYD3, TECPR1, RBM33, PCDH10, DPRX, ZNF570, SIGLEC11, PIWIL3, METTL25, CWC27, FUT5, SLC6A19, LENG9, SERPINI2, ASB18, C11orf21, NBPF20, SYS1, TMC2, TTC9B, EIF1, TMEM232, CTDSP2, BNIPL, CPO, DRC9, DRC4, BPTF, OR5AC2, CALN1, DRC2, SYCE1L, EFCAB3, C11orf91, GPR152, PTPN22, ROBO3, LIME1, AACS, SEL1L2, TAAR2, VCF1, LCE4A, DNAH5, CNGB3, LRRIQ3, ASCC1, FNDC7, CLEC12B, WDR77, NGRN, TMED3, SCEL, GPR17, ZNF780B, BEST1, C17orf75, TAS2R20, ATP10A, CRNKL1, DISP3, WDR62, EPHX3, ETV1, FAAP100, ZNF8, FAM81B, ZNF470, MAP3K3, CACNG4, NRARP, MYBPC2, KIN, POTEM, SLC16A7, KIF16B, ATL2, STPG3, TMEM205, TMEM40, SVOPL, SGCA, ANKMY1, SLC5A4, NLRP14, CDH4, HYPK, LDLRAD3, CORO7, PTPRD, KIFC3, TRIP6, ZMYM1, SEC16A, STARD9, PCDHGB7, CCDC17, SPATA33, C1orf105, ZNF860, TMEM26, PTGDR, CPEB3, FAAP20, CAPN8, EMP1, USP45, AXDND1, SF3B6, PEX3, FBXO43, AVEN, ADGRV1, HMCES, PCDHGA5, NOP14, RAD21L1, ACSBG2, CYP4B1, UTRN, ATG9A, INTS1, C8orf34, GBP3, BHMT2, LRTM3, CCDC78, GRK4, CEP128, ANKDD1B, BRICD5, KIAA1586, CCDC24, SERPINA10, CIDEB, OR10Z1, KRTAP10-5, TNNI3K, UBA5, MTBP, NAALADL1, AGAP5, USP28, C19orf33, SEC14L4, CD300LD, CD300C, ZNF559, PLEKHG7, DTHD1, SLC22A25, DLGAP5, RGS6, ZNF439, PNPLA7, RESP18, GPRC5D, CST4, LVRN, OR4A16, CPTP, ATP8A2, EFCAB6, ARSJ, PPP4R2, HEATR5B, POLN, RHBG, EXD3, SLC18B1, UBE2Q2, HSF2BP, C11orf71, OR52E4, SP140L, GOLGA6A, JUP, TMEM44, PNLIPRP3, PHACTR4, LASP1, IZUMO4, METTL2A, EFCAB11, ZNF76, TRAPPC14, HTRA4, MMP19, RGS3, PRR12, CTSF, GPHRB, OR2D2, DAOA, BOLA2, MYO3A, RGSL1, HMCN1, AGPAT1, KATNAL2, ADGRD2, SH3TC1, FLYWCH1, LRIG3, URAD, CES3, SPARCL1, CCP110, HAGHL, ATP8B3, ISY1-RAB43, ICOSLG, NEK5, PHF19, ARVCF, ARHGAP8, SLC17A1, CEMP1, KBTBD11, SMG7, ASB5, GNB1L, CRYBG2, CLIC3, C9orf43, PCBP4, SLC12A8, TAS1R1, TRIM67, SGIP1, PTPN7, FSCB, TMEM176B, MYH15, HAUS6, FHAD1, LPCAT3, FAM184B, LDLRAD1, ENTPD2, PABPC4L, CST2, TBC1D10C, ALPK2, ADGRF4, OC90, HMGB4, FAM25A, GYPB, IL17RB, GPR68, ECE2, OR3A1, SYNE3, REP15, HTR3D, CHL1, COL6A5, OR5M11, DPH1, PCDHGA4, TPSG1, CTDNEP1, ALG3, OR10J1, TSPEAR, SLC15A3, DMKN, PFKFB4, NDUFA11, EBLN1, OTOP2, PLAAT5, PTPRQ, TTC22, SPOUT1, SYNGR2, PKHD1L1, KCNIP1, DHX37, OR6X1, MAP9, PCDHGB5, LTC4S, FOXR1, ZNF772, RAET1E, ICAM5, SLC36A3, ITPRID1, PPP4R1, OR2B11, PANX3, OR6Y1, DNAH14, CILP, OR52R1, ABCD4, PRH1, ARHGEF4, NME8, TMPRSS12, FASTKD1, ARHGEF5, ZNF790, ZFHX4, A3GALT2, DSTYK, EFHB, STAB2, UGT2B10, PREX2, VMA12, CLSPN, RPUSD3, TM4SF19, CABP5, DTNBP1, SPATA24, ZNF57, NADK, TRPM5, FYB2, CSNK1D, ADAM8, RIMBP3, RASSF6, DYDC2, HOOK2, SETD4, ABCA10, TSC22D1, FAM161B, ZNF571, FIBCD1, FCSK, ZIM2, PCDHGA2, ANKRD16, NWD1, SAYSD1, NBAS, ANKMY2, ZNF875, TSTD2, KRTAP19-8, UFSP2, E2F8, ZNF282, ANKRD18A, SLC39A2, OBSCN, IZUMO3, ENAM, MARCHF10, CENPS-CORT, GSDMB, EHBP1L1, DNMT3L, STRC, ZNF540, UBALD1, USH1C, ZNF559-ZNF177, HOOK1, TMPRSS6, DRC12, MOB3A, JHY, DYNLT2B, TMX2, D2HGDH, TPRX1, MGAT4D, CEACAM8, TRAPPC2L, KIF19, MED16, MROH9, PLEK2, FASTKD3, COL6A6, DRC8, VWCE, LMX1B, INSC, SUSD2, C11orf16, DCT, PLK5, PREX1, CDKL1, ZNF575, PGLS, RNF32, EIPR1, TPRKB, COMMD7, MTNAP1, TEKT3, CALHM1, PLEKHS1, TMPRSS11F, MON1B, DHDH, ADTRP, DGCR6, TSPAN19, CEP57L1, AUP1, CCDC97, HOMER3, UNKL, TRIM40, TBC1D22A, SEC23B, IDO2, PITX2, IZUMO2, TSHZ2, ZNF528, TP53I11, PDLIM1, RNASET2, ZNF665, CENPM, OR11H4, HOMER2, MATK, CBY2, PRAMEF2, CAPN11, GBGT1, LRWD1, TIMELESS, OR10C1, FCRL3, DBF4B, BEST4, LRIT2, NAAA, HOXD9, COL21A1, SPMAP2L, TMPRSS11E, CPNE7, BAHCC1, PIGV, TCIM, CCDC38, ANKRD49, SLC6A9, ZNF765, OVCA2, ADH4, DYNC2I1, CTU2, SHISA3, PKD2L1, NOM1, CFAP157, AUNIP, PPWD1, ZNF440, SPATC1, JMJD8, SLC43A2, RANGRF, SHROOM1, FAM221A, UBE2U, PCDHGB6, FAM162B, KANSL2, BOLL, PCDHGA8, TRPV5, PCDHGA3, PRDM9, DKK3, BPIFB6, EPHA6, SHISA5, CFAP96, ATPSCKMT, BMP8B, DNAH3, DAGLA, HRG, BMAL2, PAPLN, CCNP, ABHD14A, VWA2, PCDHA8, TTC16, OR51G1, GJB5, TMED5, AGBL3, DQX1, EEF1AKMT3, ALG2, SETBP1, SIAE, CLEC18B, TMPRSS11A, CYP4Z1, PER2, SCPEP1, ZRANB3, CFAP73, VWA5B1, TBC1D7, SNORC, CEP20, ALLC, ABHD5, HSH2D, RIBC2, NMRK2, LRRC40, ADAM33, CLCN1, MIS18BP1, CARD6, VN1R4, PCDHGB2, KLK9, PCDHGA1, DYTN, ALOX15B, MMP27, IL40, PRSS50, PAFAH2, GALNT8, CYTH1, NPDC1, ZNF510, GRAMD1C, DUS3L, SPA17, ABHD14B, CCT8L2, TAS2R7, SLC46A2, CENPP, GSTM4, FTCD, METTL2B, SKOR2, WDR90, ABHD12, HCLS1, CCKAR, CTC1, FAM47E, NBPF9, NBPF8, ANGPTL7, VNN1, FUT4, ECHDC2, TMEM218, WDR70, TTLL1, C16orf96, KLK13, FAT3, CLEC18C, CDCA3, UGT2A3, SYNM, TMEM87A, C19orf67, SLC52A2, B4GALNT3, DEDD, VKORC1, KCNJ12, OR52J3, RRP1B, LRRC45, PEMT, TULP2, CCDC89, PAG1, PCDHA1, KRTAP5-6, ASB2, PFDN2, TBX10, CYFIP1, POFUT3, SH3D19, CFAP45, NRAP, SMTNL1, LPCAT2, WDR55, YLPM1, TAS2R60, ZNF728, MEIS3, FSD2, SLA, CLHC1, IRX2, CEP290, SNED1, C8orf44-SGK3, MYOM2, MMEL1, PRRG2, MBD1, SAE1, GBP7, NPC1L1, RMDN2, KIAA1755, QSOX1, PYROXD2, NDRG4, PDE7B, ARRDC1, LRRC9, C12orf42, USP29, RC3H2, RBPJL, NEMF, SERPINB11, WFDC10B, PADI3, VWA3A, ZNF257, APOC2, CARD14, TMEM116, PPP1R27, WDR31, FCRLB, ANO6, APOL3, ASB3, OR2T12, SURF2, P4HA3, TMPRSS5, DNAAF1, NUDT17, TEX9, OR11H12, PSG9, TMPRSS4, PCDHA7, FAM194C, SERF2, NT5C1B, KRTAP9-1, NRDE2, CATSPER4, ALPK1, DOP1A, WRAP73, FPGT-TNNI3K, PMCH, GPR35, CST5, ZNF233, SLC44A3, RASSF4, C10orf90, ZFR2, STKLD1, ATP11B, USH1G, HAPLN3, ZNF404, MSR1, KAZALD1, APOL5, MEF2B, SLC22A10, ANKRD42, HYDIN, IMPACT, OR1J4, OR52W1, PPAT, NBPF10, MCRIP1, DNALI1, ZNF250, FBXW10B, ZNF33B, VWDE, CDHR3, MACC1, GAL3ST4, IQCH, VPS33A, CCDC158, BICD1, TOMM6, EPDR1, C20orf173, SLC25A52, ZNF133, CSMD3, VSIG10, OR3A2, PBX4, SLC16A11, HSD17B14, DPM2, SLC27A2, SPG11, CAPN10, SNCAIP, KBTBD12, DCST2, ELP5, SLC26A3, ZNF880, SLC25A45, BMPER, ZNF77, SLC22A14, ZSCAN25, NKD2, KLK8, SLC10A5, C2orf78, SELENOO, NUDT7, S1PR5, DNAH6, TMTC4, PNMA2, PASK, SLC16A4, PSMG4, FGD4, KCNH8, TMEM39B, PAQR9, B9D1, CCDC159, NXPE1, CPA2, NEBL, ZNF419, PCDHA3, AMPD1, TROAP, FAM229B, TOP6BL, GLIPR2, AGPAT4, CCDC69, APLF, C1orf87, UNC5CL, C12orf56, AAMDC, KIAA0753, DUSP28, GNG13, TMEM41A, KANK1, HEATR5A, CEP95, QTGAL, VWA3B, ZNF235, FAM149B1, TMPRSS7, STOX1, TRPM2, ITGA10, SPATA6L, N4BP2, EBLN2, LRRC61, KRT6C, FLOT2, OVCH1, OR1M1, LRRC74A, TMEM107, ADGRA1, TXNDC8, CYP4A22, SLC18A1, GDPD4, PBK, NOL8, ZNF410, CACNG5, THUMPD2, SPMAP2, ADGRG3, PTPRM, TRPA1, OR8U8, DYM, LRRC46, TMEM212, SAXO2, HSD17B13, ZNF804B, DPY19L2, CENPX, HSD11B1L, MOCOS, CABYR, VPS35L, PLA2R1, ABHD14A-ACY1, COBLL1, ATP2C2, ZNF433, CPAMD8, SCN1A, TRPM1, PARPBP, MS4A14, PI4KB, CRYGN, SLC17A9, CORO7-PAM16, RPRD1A, OBP2A, C22orf39, OR2T1, PTGR1, SCNN1D, NOTO, NHEJ1, SEPTIN14, POU5F1B, ERCC6, GLDN, CABP4, IFI27L1, LY75-CD302, DNHD1, PRR5-ARHGAP8, ACOT11, OR10G7, POMT1, GDF5, ABCA8, RBM48, CPB1, PARP3, ZNF442, SHARPIN, EDEM1, SLMAP, AGBL2, GMPPA, CYP2A7, PCDHGA7, TAS2R42, RLN1, BLTP2, NEK11, INMT, TRPV4, KCNAB3, YIPF7, TMT1B, OR6N2, ARMH1, CPZ, PRB4, C3orf49, SMTNL2, GADL1, MS4A12, TEX15, PRDM4, DNAH7, ZNF135, NPSR1, EMC9, SPEG, C1orf56, AKR1C3, RBBP8NL, VSIG8, HEATR4, DEAF1, RETREG2, BDKRB1, RNF151, ZNF335, TSLIG3C, COMMD5, TBCK, CCDC28A, COL28A1, AMZ1, TEX14, SORCS2, WSCD2, HMMR, BRME1, TPTE2, ZBTB48, TTLL6, CLEC9A, CATSPERD, COPS9, ZBBX, CSMD2, ANKLE1, DEPDC7, PRAMEF19, PKN3, ZNF25, SLC5A9, SIRPD, TCP11, PCDH17, CROCC, GRID2IP, EDDM3A, GJB4, STARD6, RNF123, ZCCHC24, SELENOH, TTLL10, POMGNT1, RPEL1, CEP164, FREM3, RPUSD2, WDR49, SLC25A41, PLEKHA4, OTOG, MMP23B, SLC39A9, FRMPD2, SPINK5, GPATCH2L, OR10V1, C16orf90, PODXL2, ZNF525, ZNF488, CCDC60, SLC75A1, ZDHHC11, GALNT9, TAS2R8, CIAPIN1, SEC24D, AVIL, EEF2KMT, THAP7, COL11A1, ZNF80, FANCA, CDHR1, SEMA4G, DLEC1, RBMS2, TRAFD1, SMIM5, VPS13B, ZGRF1, ZIM3, TREH, KLC3, KRT74, UPP2, WNK2, C18orf54, ZNF415, INKA1, FAM3B, SMIM43, GPR83, ANGPTL5, TIMM50, ZNF727, ABCA13, ZNF266, PRSS23, PCDHGA10, CDK5RAP2, SLCO4C1, CHAC2, TP53I3, OR7G3, LRGUK, HJURP, GSDMC, WDR97, OTOF, DEF6, KRT38, OR9G9, ANO2, SERINC4, ANO3, BORCS8-MEF2B, EYA4, RBSN, GAB4, TEP1, PCDHGB3, LZTR1, HHLA1, ZNHIT3, GOPC, YIPF3, TJP3, ZNF667, ART5, KLRC4-KLRK1, THAP4, KRTAP13-1, C1orf53, C8orf74, ANK2, ENTPD5, SLC44A2, SLFNL1, ZNF653, FBXL6, PCDHA5, NUDCD2, CHN2, RGMA, SLC22A24, ZNF232, MTX3, TMEM267, DNAH9, PCDHA9, KRI1, MRGPRX3, ABI3BP, CPN1, ADAM7, LILRA2, TSNARE1, IQCF1, ALKBH7, MRGPRX4, ZNF69, ANKK1, YIF1B, PROSER3, PEX11G, CMBL, ERO1B, DEUP1, ZNF589, TAS2R46, TSN, DCDC1, PCDHGA9, ECPAS, OR52B2, OR5L1, RFX8, ABITRAM, TMEM161A, AANAT, IL22RA2, SARM1, M1AP, SLC35F6, NT5C1A, MROH6, ZNF491, SLC10A6, DONSON, ELL3, CES5A, C6orf132, LCMT1, TBC1D3, SERPINA9, CPB2, ARPC4-TTLL3, TRIM16, ZNF311, CHD1L, ZFYVE16, SLC36A4, TEX35, TRIM64C, CSNK1A1L, GLYCTK, SPATA20, PRUNE1, SULT1A2, EFCAB13, SLC2A6, CSHL1, CCDC33, ASIC4, HTR5A, MOB2, PFDN4, GGTLC1, PROC, MCC, TNFSF18, GLYATL3, ACSM2B, CEP162, KLHDC9, OR5T2, TTN, ZNF30, PTGES3L-AARSD1, MTSS1, C4BPB, FAIM, IDI2, C7orf33, TTLL13, FBXW12, VPS50, PP2D1, ZSCAN5A, OR56A3, ETV3L, CCDC54, ENDOU, GP6, ATP12A, PATE1, CNPPD1, USP5, TMEM71, COL16A1, PALLD, CCDC77, BLNK, PADI2, THAP8, ETFBKMT, EFCAB5, CRACR2A, UGT2B15, PYDC2, ZNF569, SLC39A4, ZNF738, SPAG8, DNASE2B, ZNF677, GOLGA6C, DENND6A, AREL1, MROH2B, BORCS5, F7, ADAM32, SLC6A18, B3GNT8, SLC44A4, ASL, TMEM175, CORT, ODAPH, ADAMDEC1, BCO2, OARD1, COL7A1, ECT2L, SLC47A1, MOK, AMY2B, ZNF487, PTPRH, NUDT16, OTOS, MEA1, WDR47, MOB3C, SPNS2, GSAP, ITGAD, SCUBE2, NAPA, EFEMP2, CCDC163, BCAS3, UTS2B, SLC60A2, PRSS53, TBATA, TMTC3, CCDC18, ALG8, PROM2, ARHGEF38, ISY1, REDIC1, RCAN1, PUS10, KLHDC7A, AHI1, PCDHGB4, GSTM2, LTK, SYNJ2, MAB21L4, FMO1, WFDC13, SEMA3G, CMA1, KLRG2, PCDHA4, ENTPD3, DSE, OXCT2, KLRC3, C17orf67, PHLDB2, MFSD1, DNAH17, ZNF208, CRYBB3, C8orf48, DBH

Column: 41586_2020_2859_MOESM3_ESM.xlsx-Supp_T18-Unnamed_17
Genes (483): TBCK, KCNJ12, SLC12A8, KHK, DOP1A, MIB2, ATPSCKMT, ARL6IP5, COPS7B, TEKT3, SARDH, VIP, GADL1, EXT2, KRI1, UCN2, PPIE, HINT1, HERC2, CLPTM1, GYPB, IL2RA, GPHRB, DUS3L, EIPR1, LILRB1, SLC36A4, PDE11A, ATG12, ANKMY2, SF3B6, BCAS3, GALNS, CSN1S1, DNALI1, SYS1, UPP2, REEP5, HTR3A, ATG7, VPS50, LMLN, CFTR, KCNMA1, ATP11B, CC2D1A, ETFBKMT, MRPS7, DNAH8, KIF17, ZNF277, RUSF1, UBE2Q2, PEX11G, NAXE, MMEL1, NLRP12, THAP4, FAHD1, RGS6, HMCES, DNAH5, CYFIP2, MANBA, SNRNP200, PLAT, PITX2, MMP25, ALKBH4, CISD2, IDO1, POLR3C, LASP1, ECE2, FAIM, TLR6, BAD, LRRC40, PGLS, FKBP2, SMUG1, SLC25A25, PTGR1, DNAH3, PAPLN, F10, CCNH, HSD17B14, ANO2, NDUFS2, CDIPT, EIF4E, UAP1, DEPDC5, FCGR2A, WDR59, UGT1A9, DONSON, POLQ, GNB1L, TULP3, CALU, CTDNEP1, ERO1B, OVCA2, SERPINE1, USH1G, HTRA2, GSAP, ACADM, MGAT2, UQCRFS1, BACH1, SARM1, CWC27, TICAM1, HID1, UGGT1, ERCC1, AREL1, AMDHD2, PIGV, GLG1, HOMER2, CD209, DHX37, MPP7, MOB2, ANKRD49, CLEC11A, IDO2, MRPL10, LRIG3, SLC35F6, FDXR, PCSK6, CHAC2, AARSD1, TECPR1, PDPR, SETD4, DYNC1LI2, PAICS, TMEM33, KIN, SLC6A9, TWNK, ALOX15, RAN, NDUFAF4, HBG2, DBH, TRPA1, POLR1C, PDHA2, CIB1, CTSE, NADK, NEMF, TCEA3, AMPD1, RTEL1, ITPA, EEF2KMT, PITRM1, LZTR1, PCSK9, SPOUT1, COQ8B, MYO3A, METTL9, TREH, CYTH1, NR1H2, SLC6A18, F3, SLC44A4, ABCC10, CPA2, DCST2, AMY2B, INTS11, SARS2, NFATC1, SKIC2, CYP2C8, FCRL5, UBA5, CD36, CSPG4, METAP1D, SUSD2, PSMC6, PFDN2, CD55, HTN3, GBP7, WFS1, CDKL1, BORCS5, OXA1L, CTU2, PPFIBP1, TPK1, UBR2, TYMS, OPRM1, NFYC, FCRL6, CDK5RAP3, GNLY, TMTC4, DXO, TMEM267, AP1M1, PTGES2, USP39, HYPK, USP5, DRG2, BPHL, EXOC7, METTL25, APEX1, TNFAIP8, PIK3C3, GCDH, ASAH2, CORO7, UFSP2, EMG1, ETHE1, PTPRB, HIRA, TMX2, ISY1-RAB43, ATP6V0A1, UGT2A3, BCAR1, HMCN1, POMT1, OPLAH, SLC25A35, INTS4, IYD, DDO, RCAN1, FDFT1, GLYCTK, COQ6, CPTP, RPL18, SLC25A40, SURF1, DHDH, SERHL2, GUCY1B1, GMPPA, CXXC1, RIBC2, KLRC4-KLRK1, ALG3, SLC75A1, KLRC1, MMP8, TMTC3, NOP14, NAXD, PNPLA7, CHMP5, PDE1A, LCN2, CROT, PRUNE1, ELAC2, AP3M2, ADCY3, MCM8, DERL2, PEX3, NUP98, SAE1, OTOF, NBEA, EMC9, PUS10, MTOR, SLC18B1, UQCC1, SUGT1, VPS37A, SMARCE1, CORO7-PAM16, PI4KB, TBL3, RHBG, FLOT2, SPATA20, MET, TSNARE1, CUBN, POLDIP2, SNU13, TTLL1, SURF4, TAMM41, PCSK5, NOM1, DRC4, NAPA, CTDSP2, FANCI, PPWD1, GTF2H3, D2HGDH, LARS1, LST1, ROS1, LPCAT3, COPS8, VPS33A, AARS1, GLIPR2, MCM2, DNAJC8, DNAH9, INTS1, VPS35L, IFT122, SEC14L4, RBSN, LPCAT2, ATL2, YIF1B, EFL1, ADARB1, PLCXD2, GCAT, CRNKL1, CROCC, PEX13, NME6, TSPAN32, MRE11, H4C1, SRP19, GGH, PFKM, ALLC, URAD, DLL1, CFAP45, CPM, PPAT, PLA2G15, DRC8, DPP4, OSGEP, DNAH6, MOK, CYP2D6, ROBO3, ASCC1, EXOC4, RHOC, SPARCL1, KLRK1, ALG14, MBL2, DNAH7, OARD1, PLA2G3, MOCOS, MFSD1, SELENOF, QSOX1, CCKAR, NUB1, GFM1, RBM48, WDR47, TRAP1, KANSL2, PLB1, ECSIT, TIMM50, NOX5, DOCK1, AGPAT1, ASL, ENTPD5, ALG8, TMPRSS5, KLK11, SCPEP1, CNOT7, FUT5, ZGPAT, FBXL6, HEATR5B, RNASET2, SLC17A9, HAGH, ALG2, ECPAS, DYM, EOGT, MOB3A, KCNIP1, TGM4, RMDN1, NDUFA5, GRTP1, ZNF569, HAVCR1, NELFB, ZNHIT3, RPS2, DARS2, STAU2, BLTP2, ALKBH7, BCO2, PTK2, LBR, NPSR1, GYPA, NDUFB9, CIAPIN1, SWAP70, RNF123, VNN1, PNLIPRP1, CTNNA2, PXK, KATNAL2, RASSF4, B9D1, WDR55, METTL2A, PFDN4, NSUN2, DNASE2B, TRAPPC2L, GZMB, NUP210, ICAM4, MUS81, SERGEF, TMPRSS6, MRPL4, SEC61B, SLC39A9, TBC1D7, LCMT1, GIMAP6, PTPRD, TTC28, METTL1, AP1G1, TFB1M, DDX49, DENND6A, FAT1, SLC38A12, DMAC2L, SEC31A, ADAMTS13, ABHD12, TIMELESS, PSME3, VTA1, TSN, BMPER, OBP2A, RUVBL2, TMED5, SLC2A6, ACADSB, ACSBG2, CIT, MRPL43, ABITRAM

Column: 41586_2020_2859_MOESM3_ESM.xlsx-Supp_T18-Unnamed_18
Genes (1493): OR3A1, GTF2A1, LDLRAD3, SLC25A52, VWA5B1, DMKN, MUC1, CLIC3, AGBL2, ERAP2, OR5AC2, NELFE, SLC18A1, NHEJ1, LAMB4, ULK4, AURKAIP1, SLC16A11, TSPEAR, C1orf105, AUP1, PRR5-ARHGAP8, SLC9B1, PABPC4L, HSD17B13, TTC9B, PDE6B, CNTRL, TRIM40, PLEKHS1, GALNT8, ATG9A, SLC44A2, ACSM2B, RPRD1A, KRTAP5-6, YWHAH, EFCAB5, MEA1, ZCCHC10, ZNF510, PRSS23, PGF, FAT3, SLC10A5, ZNF540, PCBP4, FBXO48, ZNF765, EYA4, ZNF77, CCDC78, ZNF571, PLEKHA4, ASB3, CAPN11, POLN, PRH1, CCT8L2, AOC1, SHISA5, STARD6, CALHM1, OR1J4, C19orf33, NT5C1B-RDH14, ZNF491, EXD3, HKDC1, SP100, TBATA, ARHGEF4, PPP1R12B, OAS1, PALLD, TRIM15, RNASE9, NWD1, PYDC2, ZBTB48, ATF1, OR6A2, AXDND1, C4BPB, RGSL1, CPZ, KCNMB3, POP5, CST9L, RPL36, BNIPL, KRTAP13-1, MPIG6B, ITK, CEP128, ARSJ, DPY19L3, CPO, ABCC11, CLEC18B, ZNF311, CENPS-CORT, LCE4A, HSF2BP, TSC22D1, DAP, CDHR1, PCDHGA1, HMGXB3, MAB21L4, MIS18BP1, LRRC9, LY9, LTK, OR1L8, SLC52A2, MTBP, ABCA13, HMGA2, PCDHGA7, THADA, ACAD11, ADD2, SETBP1, WHR1, PCDHA5, TMPRSS12, TIAM2, TMPRSS7, FNDC7, WFDC13, ZNF880, ARMH1, PRICKLE1, DGCR6, PTGER3, C1orf53, WNK2, AGPAT4, SDHAF4, TMC2, FBXO43, USP29, USH1C, ATP2C2, OR11H4, TTLL6, MCRIP1, MEIS3, VSIG8, TMEM205, ARRDC4, ZFYVE16, HJURP, SLC5A4, NBAS, SLCO1B1, C9orf43, BICDL2, TMEM176B, PCDHA6, NUDT13, CYP4A22, DPM2, CSHL1, GSTA5, CPB2, AS3MT, PCDHB8, CRYGN, SLC36A3, SPATA6L, ABCD4, TPRX1, OR51G1, CPB1, TAS2R42, DKK3, AP5B1, SERPINA10, ZNF559, ZNF233, CBR1, ATP8B3, ABHD5, ZNF69, KRT16, TMEM41A, CHST4, ZNF439, FSD2, ALDH1L1, HLA-DOB, S100A11, NPDC1, ZNF804B, TEX14, KLK9, TMC8, COMMD7, TPTE2, HEATR4, LTC4S, DRC9, OR11H12, CLEC10A, SCN1A, ZNF875, COL7A1, C2orf78, ZRANB3, LMO7, VWA3A, ZNF232, DSE, PRB4, ZNF860, OR10Z1, PCDHGA4, CABP5, MAPK15, ELL3, H1-1, GSTM4, PRAME, SLC22A24, INSC, HRNR, EIF1, ADAMTS2, KRT38, TEX9, SYNGR2, CENPM, PM20D1, THAP8, CORT, ABCC8, ANO3, SPINK5, CDT1, DTNBP1, TRIP6, PTGES3L-AARSD1, ADGRV1, MTCL1, EFCAB13, CYP4Z1, UCP3, ENTPD3, NT5C1A, BAZ2B, KCNAB3, POU5F1B, OR2B11, C16orf90, CD96, LRTM3, LONRF1, PYROXD2, CABP4, CLU, DNAH14, KCNH8, UPK3A, VCF1, LDLRAD1, ZNF30, RPUSD3, INKA1, ZNF773, ECT2L, UNC5CL, ASB5, MYOM2, PXN, ADAM18, ARRDC1, ASPSCR1, MIIP, CMBL, PLEK2, ZNF440, CDK5RAP2, PRG3, IGF2BP2, KRTAP19-8, ZNF728, SH2D1B, CCDC54, LRRIQ3, PCDHA9, PRAMEF19, TUBA3C, MAML1, GDF5, DRC12, RASSF6, GPR25, SNX29, CD33, STRC, BPTF, CDHR3, OCM2, MMP27, BEST1, ABHD14B, DGUOK, POTEM, GPR17, MAP9, CACNG5, MR1, TUBE1, SPATA7, SDSL, CYP2R1, ZNF266, FGD4, CHCHD10, KAZALD1, TGM5, DRC2, IQCH, ROBO4, EPHA6, ZNF528, PREX2, RSL1D1, ABI3BP, RESP18, LRWD1, BRICD5, ACSM4, SPATA33, SLC39A2, ANAPC16, MGAT4D, CEP95, CD300C, HCLS1, FAM151A, TMC3, CABYR, MS4A12, IL27RA, CPSF6, VWCE, ZNF768, CARD6, GRID2IP, TRIM22, MROH2B, FPGT-TNNI3K, PROSER3, LRRC8E, P4HA2, ZNF559-ZNF177, SP9, ANKRD16, SMTNL2, TUT1, DNMT3L, ZNF665, TP53I3, SNX31, ZNF257, ANKK1, CD164, BHMT2, INPP5D, SH3D19, TMC6, CHMP1A, MROH6, PTPRQ, STPG3, APOC2, CCDC33, MKNK1, ZNF594, AKAP12, KLC3, NKD2, OR2D2, PRG2, DCT, MATK, MYBPH, CRYBG2, TULP2, SELENOH, GZMK, E2F8, PBX4, CCDC69, NIPSNAP3A, KIF20B, SHARPIN, HERC6, USP40, TRPV5, MAP3K3, MEF2B, VMA12, STXBP4, SLC17A1, ZDHHC19, BAG1, PPP1CA, TBC1D22A, NEK5, HHLA1, NEIL3, HEATR5A, CCDC59, CTSW, SNORC, SYNM, FSCB, CCDC24, TAS2R60, ANGPTL7, AGER, DECR1, CHDH, SEC31B, RNF5, CRADD, KRT6C, SERPINB11, CLEC12B, PRAMEF2, SETDB2, NXPE1, ATG4B, SLC35A3, ABHD14A, IL22RA2, TROAP, SCNN1D, PGAM2, ACOT8, COL28A1, MS4A6A, PCDHGA2, PASK, CLEC4A, LRRIQ1, CD300LF, CAPN10, YIPF3, KIF2B, GGTLC1, C8orf74, DDX60L, RPEL1, PCCB, CARD14, ISY1, FAM184B, RAD21L1, STAB2, PKD1L2, CFAP276, PLAU, ANK2, TMEM44, MIS12, ITPR3, PFKFB4, FLYWCH1, FLG, GJB4, GPR68, ANKLE1, CCDC17, GPR35, WFDC1, ZNF25, RLN1, TUBB6, KIAA1755, ICOSLG, SLC26A3, PRRG2, C17orf75, SURF2, ANKDD1B, MED11, SYNE3, PNLIPRP3, FAM161B, PLCD4, PTPRJ, CEMP1, ITPRID1, SKOR2, DYNC2I1, DEAF1, DDAH2, EHBP1L1, SORCS2, OTOG, AACS, ASIC4, IKBKB, GRIN3B, OTOP2, LSM14B, TMEM232, LY6G6C, IMPACT, ZGRF1, CCDC38, FCRL2, CNTN6, GSTM2, STOX1, WFDC10B, ADGRA1, OR52W1, ADGRF4, LYST, SLC37A4, BMAL2, DTHD1, ADGRG3, USP28, IFI44L, UTRN, GPR83, ZNF57, CALM2, OXCT2, ERI2, NT5C1B, TIGD6, POFUT3, PHACTR4, RSPH10B, OR10J1, CYFIP1, KRTAP10-5, TTLL10, ECHDC2, TAS2R20, MAPT, RGS20, NDE1, NUDT16, NUDT7, MOB3C, PREX1, ZNF772, POMGNT1, CFHR5, IL17RB, C11orf71, TSPAN19, TMEM71, RIT1, OR4A16, UBXN2A, CSMD2, ACAA1, EIF4G3, GOPC, OR52E4, PTPRM, MROH9, ZNF282, ACOT11, SEPTIN14, PTPN23, DPH1, ZNF653, ABCB5, XKR4, NFYA, RETREG2, WDR49, SLC43A2, PBK, HLTF, CATSPER3, RPL36AL, BORCS8-MEF2B, CRACR2A, CLEC9A, EMP1, PKN3, MTSS1, IZUMO3, SFRP4, ZMYM1, MCC, MAPK13, CFAP157, PCDHGB4, SLC39A4, SLFNL1, PDE4DIP, UBE2U, HPSE, HSD11B1L, ABCC12, TNFRSF6B, ENDOU, SGIP1, SLC25A41, TXNDC8, MC1R, IRX2, PAG1, C22orf39, WDR70, LRGUK, PAM, TSBP1, PANX3, DAOA, FMO1, SLA, MAP3K6, CHL1, N4BP2, ADAM7, EFCAB6, ARVCF, HAGHL, TEP1, ING2, DCBLD1, ASB18, ATP12A, GLE1, TRAFD1, MYOF, OTOS, FBXL2, TAF15, TMPRSS11F, PCDHGB7, ZNF575, CNKSR1, ZC3H8, SPMAP2, SEC16A, QTGAL, OR3A2, PMCH, TOP6BL, NRARP, C3orf49, FANCA, MACF1, LENG9, DNHD1, VWDE, GNG13, DISP3, LINS1, NOL9, NDUFA11, CEP290, ARPC4-TTLL3, YIPF7, CYP4B1, SLC38A6, PROC, ABCA8, PPP1R15A, CST5, PPP4R1, SEBOX, HOMER3, HAUS6, TPRKB, RAET1E, ALPK1, PLK5, CSNK1A1L, NRDE2, OR56A3, TNNI3K, CCDC97, SLC47A1, TINF2, DMGDH, IQCF1, PSMG4, SLC46A2, CFAP96, PCDHA2, ZMYM2, KLHDC9, NUDCD2, MS4A14, TAS2R46, LY6D, UGT1A7, ARRB2, JMJD8, HTR5A, TCIM, SCUBE2, TEX15, FREM3, ACAN, DPY19L2, OR5M11, SPAG16, CETP, PADI2, KRTAP9-1, SLC9A4, PCDHA8, TNFSF14, SLC22A1, AANAT, ETV1, TRPM1, MMP23B, CALN1, FAM81B, TRAPPC14, TMPRSS4, OR7G3, RGS3, CPN1, PCDHGB5, PYY, CPAMD8, GBGT1, GPX7, RBMS2, FAM221A, OR5T2, CENPP, ZNF442, SLC14A2, NCEH1, GTPBP8, ASPM, EEF1AKMT3, SMG7, DEUP1, CDH4, C5, ZNF335, SIRPD, C17orf67, FAM162B, UGT1A10, BROX, SERPINA9, PER2, RILPL2, SLC6A19, ZNF589, TMEM175, GAL3ST4, NRG1, USP6, DHX58, DLGAP5, CEP57L1, BRME1, PAEP, DUSP11, CD300LD, CNPPD1, SH3BP5, CES5A, HMMR, SEMA3G, SCEL, OBSCN, AOAH, GRIN2A, BEST4, PKHD1L1, PLEKHG7, KLHDC7A, VWA2, ZNF250, GJB5, FREM1, MAP1LC3B2, CST4, YAP1, CILP, ARHGAP8, TRIM25, PCDHB16, KLRC3, HTR4, TRIM16, ALOX15B, PRLR, COL6A6, P2RX5, SHISA3, MTNAP1, BMP8B, UBALD1, AMZ1, SYNJ2, GEMIN6, MMP19, CAMK2B, PON1, LRIT2, GPR135, ADCY7, PRR12, LRRC74A, KBTBD12, TUBD1, CLSPN, TNFSF18, SGCA, MGME1, DEPDC7, PLAAT5, CCP110, ARHGEF5, FAM47E, CHD1L, NID1, CCNP, DNM3, TBX10, BTNL2, NOL8, PARP3, TMEM218, TUBB3, LPA, PLA1A, CAPN8, VWA3B, C1orf87, SHROOM1, PTPN22, MX1, OR6Y1, RGMA, GPR152, RNF151, ASH1L, OR9G9, KLK12, RIMBP3, CD300LG, TSTD2, SLC22A25, SIGLEC5, CEACAM8, ZNF677, LSP1, AVIL, ABHD14A-ACY1, SETD1B, SYTL2, TRIM5, WDR90, UBE2D3, GPRC5D, ART5, LMX1B, ANKRD42, COPS9, PTPN7, PDE1C, DCDC1, PP2D1, PROM2, CCDC18, CDH2, FXYD3, OR2T1, COMTD1, SLC5A9, B4GALNT3, USP45, LY75-CD302, WRN, DYDC2, COL6A5, SCARA3, SEPTIN8, TTN, NME8, SLC22A4, TYRP1, ZCCHC24, KIAA0319L, DEFB1, DAAM2, TMPRSS11A, ZNF76, PPIL4, C1orf198, EDEM1, OC90, SMIM43, PLA2R1, LRRC61, CD1A, CES3, C11orf91, DPRX, ZNF790, RPUSD2, TBC1D3, TARS3, MTHFD2L, PYGL, HRG, HYDIN, EFEMP2, B3GALT5, STARD9, ADAMDEC1, PCDHGA5, MED16, CSMD3, REP15, NECTIN3, FTCD, FASTKD1, SLMAP, SPG11, PMFBP1, TTLL13, METTL2B, DNAAF1, MKNK2, APOL5, FSCN1, PKD1, SLC44A3, FBXW12, ANO6, MUTYH, SLC4A11, C18orf54, ZFHX4, OR52R1, APLF, MICAL3, ERCC6, NBPF20, PTGR2, DEPP1, CTC1, ZSCAN5A, MAP1S, KLRG2, C12orf56, SRD5A1, SPHK2, ZNF33B, EPDR1, HOXD9, MACC1, AHI1, SLC10A6, STAB1, PHF19, PAFAH2, ZNF747, C11orf21, MTRES1, TSHZ2, KIAA1586, DNAH17, ADAM8, RALB, ZNF8, NRDC, ITGA10, ZNF93, EBLN2, COL21A1, CRYBB3, KXD1, RALGDS, TAS2R8, MSR1, C8orf44-SGK3, PPP1R27, PCDHA4, SMTNL1, PCDHA3, GLYATL3, PTCH2, MIA3, TMPRSS11E, NGRN, LAMA2, AGAP5, CLHC1, WDR27, SNCAIP, TOMM6, GSDMC, RMDN2, PARPBP, REDIC1, R3HDML, PCDHGB6, SLC30A8, EFCAB3, ADTRP, RBM7, ARHGEF38, TMEM116, RNASEL, CSNK1D, PATE1, TAS1R1, NLRP14, COMMD5, LIPG, ZNF525, LRRC45, NEBL, EFHB, DEF6, SPA17, ATP10A, TPSG1, TMEM107, KIF16B, MMACHC, C6orf132, SYCE1L, SNED1, C4orf33, PCDH17, CCDC60, LUC7L3, NUDT17, ENTR1, SLC22A14, CYP2A7, UGT2B15, FBN3, NACA, HTR3D, ZFR2, PAQR9, FAAP100, BCL2L11, GAA, SLC16A7, IZUMO4, KIF19, TOR1AIP1, TMEM38B, SFRP5, SLCO2B1, ANGPTL5, DSTYK, PLSCR3, NRAP, GPR15, NOTO, GDPD4, TRMT61B, FAAP20, FN3KRP, LAMA4, C12orf42, UTS2B, UGT2B10, CAMK2G, ZNF135, HSPB6, EBLN1, CD163L1, CCDC158, TMED3, DMBT1, OR52J3, ENAM, SPEG, NIT1, TM4SF19, TAP2, TCF4, CEP20, MAP3K9, PTPRH, GOLGA4, ZFP2, FASTKD3, TJP3, PRICKLE4, FAM194C, NBPF14, PRDM9, PKD2L1, STAT2, NCOR1, THUMPD2, MYH15, CCDC8, MTRR, JPH3, MST1R, SEL1L2, SEC24D, KRABD5, RC3H2, AGBL3, REXO4, FETUB, IFI27L1, GBP3, COBLL1, VKORC1, CLEC18C, NAP1L4, PADI4, DNAH1, SLC16A4, APOL1, TRPM2, ALDH3A2, ZNF208, CYP27B1, RECQL5, PRSS50, SEMA4G, NAPSA, LIME1, MYBBP1A, LIPC, COL16A1, ULBP3, FCRLB, C8orf34, PDE7B, CHN2, MUC16, BAHCC1, ANKMY1, RNF213, LTB4R2, KRABD2, CATSPER4, C7orf33, SH3BP1, KLK13, PNMA2, ZIM2, MNDA, MAP2K7, SPNS2, AUNIP, PCDHGA6, BAHD1, NPC2, C19orf67, EPHX3, GOLGA6C, PAX5, TG, IZUMO2, S1PR5, OR52B2, KLK8, GABPB2, NREP, SVOPL, MON1B, GALNT9, SPAG8, ZNF487, MARCHF10, ZIM3, ADAM32, KANK1, ZNF404, PHLDB2, LVRN, RAB37, VPS13B, ITGAD, PKP2, TTC16, CMA1, OR6N2, ZNF433, FCRL3, ASB2, DYTN, ENTPD2, PPHLN1, ZNF488, ADAMTS4, CD38, C10orf90, RBPJL, SERF2, CCDC89, KHSRP, ALPK2, TOMM7, KRT74, HOOK2, MYH11, KIFC3, PCDHA7, DDIT3, BOLA2, VEGFB, CLEC6A, NMRK2, PCDH10, APOA2, CLNS1A, WDR31, NDRG4, OR10C1, EPSTI1, ADAMTSL3, ZNF415, VSIG10, RPS6KB2, SP140, TAAR2, PPP2R5D, WDR77, TP53TG5, ZNF133, SLC4A5, GALNT14, KDR, CPNE7, SIAE, FYB2, TOGARAM2, GGA3, ZNF200, DSC3, HSH2D, TLR10, GSDMB, ZNF667, SP140L, PCDHA1, CBY2, PEG3, ZSCAN25, ZDHHC11, ANKZF1, FIBCD1, OR2T12, C11orf16, GLDN, HMGB4, LY75, CIDEB, ADH4, A3GALT2, SLC27A2, NEK1, ZNF410, CNGB3, CACNG4, CFL1, SERINC4, ZNF738, JUP, JHY, MYBPC2, OR10G7, TMEM39B, GRK4, GP6, MBD1, CATSPERD, FUT4, ZNF470, SPATA24, TMEM26, UNKL, YLPM1, SLCO2A1, ZNF727, PCDHGA3, SIGLEC11, BDKRB1, COL11A1, TMT1B, RFX8, ERN2, ADAMTS8, AAMDC, NAALADL1, CAST, GPRC6A, GPATCH2L, CST2, TNFRSF10D, STEAP4, MYDGF, DLEC1, TRIM64C, MRGPRX3, CPEB3, CYREN, F7, OR8U8, UGT1A8, SEMG1, FCN3, NPC1L1, ANKRD18A, PCDHGA8, M1AP, ALOX5, TCP11, ICAM5, SPATC1, RANGRF, COX6B2, TYK2, PCDHGB2, BICD1, TMEM87A, SLC22A10, TSLIG3C, HTRA4, SULT1A2, SLC25A47, ZNF570, LRRC46, SH3TC1, SLC29A2, IL40, PODXL2, RNF32, ARHGAP42, HAPLN3, SERINC5, DBF4B, INMT, SELENOO, TMEM40, UBASH3A, AKAP13, PKD2, CENPX, EFCAB11, SLC28A1, TGM7, PPP4R2, TRIM67, CTSZ, PRSS53, TMEM161A, RABEPK, ADGRD2, DUSP28, PSG9, SLC15A3, CLCN1, APOL3, EPS15, THAP7, PCDHGB3, ZNF701, PCDHGB1, HOOK1, WSCD2, EVPL, CTSF, FOXR1, SERPINI2, PEMT, ACAD10, CEP164, LILRA2, CCDC77, CLEC2A, DGLUCY, GAB4, BLNK, WDR97, TRPM5, FBXW10B, STKLD1, TBC1D10C, P2RX7, P4HA3, HDAC5, XAF1, OVCH1, ERG, PIWIL4, ELP5, C16orf96, ABCA10, ZBBX, SIGLEC1, MTX3, MYO19, AGPAT2, PFKL, IDI2, PRDM4, ATP8A2, FHAD1, NEK11, MCL1, CEP162, SLCO4C1, CCDC28A, ZNF235, GOLGA6A, BOLL, SEC23B, B3GNT8, PCDHGA9, LGALS3BP, PADI3, RBM33, ADAM33, AVEN, RRP1B, CDCA3, OR1M1, KBTBD11, CCDC32, OR5L1, PCDHGA10, KIAA0753, ATP6V1G3, DYNLT2B, LIMS2, ACSM3, TEX35, UBQLNL, MYL5, CEACAM4, ZNF80, PLA2G4C, TP53I11, WDR62, DEDD, TRPV4, DAGLA, SEMG2, SPMAP2L, OR10V1, BTN3A2, FRMPD2, TOMM40L, RHOD, DCD, TAS2R7, ATP5IF1, PTGDR, SLC25A45, PIWIL3, GRAMD1C, FAM3B, FCSK, NAAA, PDLIM1, NOTCH4, OR6X1, SLC60A2, ETV3L, ZNF780B, ZNF419, DQX1, RAP1B, ZNF516, WRAP73, BPIFB6, AKR1C3, GOLM1, ST3GAL5, ZNF333, C8orf48
